Paper: PMC5915121
Gene lists read by software from the paper's tables and supplementary files (Rummagene). Names were converted to human gene symbols, whatever the organism studied; row order is not kept.

Column: oncotarget-09-17349.nxml--DAVID_Gene_ID
Caption: conditions listed in Table 3 and Western blotting (with the antibodies listed in Table **4**)  List of antibodiesACO1FADS2HIF3ɑHTR2BUGDHSOD3SYT16
Genes (19): ACO1, ATP5PB, CADM1, FADS1, FADS2, FADS3, GYG1, HIF3A, HTR2B, KY, MOB2, POFUT1, RBM17, RCVRN, SOD3, SYT14, SYT16, TLN1, UGDH

Column: oncotarget-09-17349.nxml--Gene_name; oncotarget-09-17349.nxml--Gene; oncotarget-09-17349.nxml--Antibody
Caption: conditions listed in Table 3 and Western blotting (with the antibodies listed in Table **4**)  List of antibodiesACO1FADS2HIF3ɑHTR2BUGDHSOD3SYT16
Genes (6): ACO1, FADS2, HTR2B, SOD3, SYT16, UGDH
